Paper: PMC7993149
Source: Rummagene, which extracts columns of genes from supplementary tables. Genes are given as human symbols even where the study used another organism, and not in the table's order.

Column: KEPI_A_1803467_SM9367.docx-3-mRNA
Caption: Supplemental Material  Click here for additional data file
Genes (5): CD99 CDK16 DDX3Y KDM6A PCDH11X

Column: KEPI_16_1803467.nxml--Gene_symbol
Caption: 27 genes were significantly (FDR<5%) differentially expressed by sex. Out of these 27 genes (**Table 4**)  Differentially expressed genes in placental tissue, ranked based on their significance, given by the FDR-corrected p-value (FDR). The β regression coefficient represents the fold changes in their gene expression in newborn girls compared to boys. Their chromosome locations are also providedDDX3YXISTEIF1AYGYG2P1KDM5DTSIXEIF1AXHDHD1TXLNGYKDM6ACD99DDX3XPCDH11XPCDH11YVAMP7STSNAA10UBA1HSD17B10PRKYASMTLSMC1AKDM5CDNM1P46ARMCX1CDK16TRERNA1
Genes (20): ARMCX1 ASMTL CD99 CDK16 DDX3X DDX3Y EIF1AX EIF1AY HSD17B10 KDM5C KDM5D KDM6A NAA10 PCDH11X PCDH11Y PUDP SMC1A STS UBA1 VAMP7
